Paper: PMC11231786
Source: Rummagene, which extracts columns of genes from supplementary tables. Genes are given as human symbols even where the study used another organism, and not in the table's order.

Column: tcr-13-06-3142.nxml-Table_3-Related_gene
Genes (10): ABCA1 CBX5 HSPA9 MMP14 RAP1B RELB SEMA7A TMPRSS11E TRAF6 VMA21
